Source: Rummagene, which extracts columns of genes from supplementary tables. Genes are given as human symbols even where the study used another organism, and not in the table's order.

Genes (10): JAG1 TFPI CLEC11A CGA CXCL12 ICAM1 NCAM1 CDH5 CD24 LEP
Column: 41586_2023_6298_MOESM31_ESM.xlsx-Panel_b_ligands-ligand; 41586_2023_6298_MOESM31_ESM.xlsx-Panel_b_heatmap-ligand; 41586_2023_6298_MOESM22_ESM.xlsx-Panel_h_ligands-ligand; 41586_2023_6298_MOESM22_ESM.xlsx-Panel_h_heatmap-ligand

Genes (8): NCAM1 CD209 CD14 CD4 VIM PTPRC CD68 MRC1
Column: 41586_2023_Article_6298.pdf-4-Unnamed_3

Genes (5): CTNNB1 CD44 HEXIM1 COL1A1 MAGI1
Column: 41586_2023_Article_6298.pdf-14-OR7A5

Genes (5): TFPI ICAM1 JAG1 CGA CDH5
Column: 41586_2023_Article_6298.pdf-15-NCAM1

Genes (5): FSHR NOTCH3 ITGAX LRP1 CDH5
Column: 41586_2023_Article_6298.pdf-15-ROBO1

Genes (10): HBB PGK2 ASPSCR1 RAG2 SLC2A1 MAPT DDX43 SLC2A2 CRHBP FADS2
Column: 41586_2023_Article_6298.pdf-15-SYT4

Genes (8): MMP12 TFPI IGF2 MMP15 CGA IL6ST LAIR2 NOS2
Column: 41586_2023_Article_6298.pdf-15-GGTLC1

Genes (6): JAG1 LEP TFPI CDH5 CD24 CGA
Column: 41586_2023_Article_6298.pdf-27-Unnamed_0

Genes (10): SELP LRP1 FSHR NOTCH3 LEPR ITGAX CDH5 KIT CXCR4 ROBO1
Column: 41586_2023_Article_6298.pdf-27-Unnamed_1

Genes (34): MMP15 LDHB ADGRG6 NCAM1 ADGRG1 LAIR2 MMP12 GGTLC1 CORO6 FN1 RRAD FBN1 JAG1 CGA HEXB EBI3 PLAC8 TFPI SERPINE1 IL6ST PAPPA2 ADAMTS4 NOS2 FLT4 FLT1 IGF2 ADM PRG2 HTRA1 MXRA8 CD24 ADORA1 DKK3 TAC3
Column: 41586_2023_6298_MOESM22_ESM.xlsx-Panel_f-Unnamed_0

Genes (1290): FLT3LG MMP2 LRRC38 TRIML2 PIM1 SLC16A3 GRTP1 TENT5A TMEM139 CUEDC1 BZW2 REEP1 GJA1 FCRL6 TCF7 ZNF704 PTGDS LRFN5 KISS1R CASTOR1 CSGALNACT1 ALOX12 SPINT2 SELENOT EMILIN2 GLB1L3 CD3E CLDN19 CHD3 ADAMTS6 ZNF770 SBSPON EIF1AX GNG7 SLC23A2 EBI3 CCDC136 METRNL MOXD1 CD96 VEGFA LAD1 PROCR ERBB3 SUCO PAEP APOD GIMAP5 AOC1 WNT10B FBXL22 NEURL1B CTSG CHD7 DIO2 DLX4 MT-ND1 UBA7 PDZD7 MNMIP1 SKAP1 LRRC45 VANGL2 PILRB TNFAIP2 XAGE2 MST1 CCDC80 MAGED4 TOR2A GALNT3 HOXA10 SIX2 MTA3 MSMP BARX2 MAL HSD3B1 LRRC15 KCND3 PLAUR ANO9 ACTA2 GIMAP1-GIMAP5 SSPN TMEM178B HIF3A NDRG2 DNMT3A PLCB4 LIMS1 MYOM1 RGS6 RIN1 ERO1A SLC6A2 TET3 HADH FGF2 TENT5C ATOSA PDK1 ITK LRRN2 PLD1 KRT8 SFTA2 ZBED3 ARHGDIB TCF7L1 F2R RASAL3 GUCA2A RBM47 GPR176 PTGIR KRT37 F3 PLEKHG5 HERC6 TXK GRB7 LRFN4 PLEKHS1 ST6GAL1 MFRP C1QA IL1A C17orf107 PCDH18 PRRG4 FIGNL2 CRHR1 FBN2 BGN ARHGAP10 SMAGP EBF3 ID1 IRX3 CSRP2 LY6D TRAF3IP3 PRSS22 ISM2 TNFSF10 NTF3 SLC7A8 GUCY1A1 APOL2 ASIC1 STARD5 GPR155 SHC3 CFH TMEM74B CLEC2D EPB41L4B DHCR24 C1QTNF2 GADD45G GLIPR1 CPM RTN4R CRACDL COXFA4L2 TMEM191B FHL5 PRKAG2 DAPK1 LPAR2 ASAP3 RGCC LNPK FANCE SYPL2 ZFYVE28 LGMN STXBP2 UNG CCDC85B PTPRCAP FGF10 LGR4 SLC52A1 ZNF423 HOXB3 PDGFD FXYD2 CTSK PILRA F2RL1 CLEC11A QPRT MAPRE3 HOXD3 NT5DC2 CIB4 PPP1R14A IL21R SLC6A17 CITED2 CNTNAP3 SNCAIP FRMD4A SLC40A1 LBR NRK PLCH2 GCM1 CD5 HELZ2 ENKUR PGRMC2 RAET1L CMTM4 CMKLR2 GAL3ST4 SEPTIN3 C1QTNF6 KCNK2 TXNDC15 COXFA4L3 SLC27A6 TBC1D10C WDR64 ITM2C FIBIN FAM78A KRT15 SFRP4 GPT2 EVA1A RFPL4B MARVELD3 GUCY1B1 C1QTNF5 DIPK1A KCND1 DIPK2A DNAJC22 P4HA1 CATSPER1 PLA2G4F RELB ABCC5 IGFBP4 TTN OLFML1 SAMD12 GALNT7 NAPSA IL1R2 TGM7 TRMT44 TCEA3 COPS2 FAM131C ARHGAP9 TUBE1 COTL1 RAPGEF3 ADAMTS17 NID2 LARGE2 CCL5 DUSP15 KLRK1 IL33R RAB15 ACTG2 TRPV6 OLIG3 ITGB1BP2 AQP1 DNM1 SLC38A2 TESC TIE1 AOC3 ATP1B1 CD200 SMPD1 FXYD6-FXYD2 SLC25A35 GIMAP6 IKZF3 ERG MYH14 SPSB1 BCL9 SH3BP1 FST PBX4 CLMP IGSF3 ZAP70 SOBP SLFN13 GADD45B DYNLT3 CD7 ADCY5 LAMB1 IPMK CYP4F11 MECOM KLHL26 ITIH3 HK2 KLHDC7A SERPINA11 KNDC1 HEY1 HCAR1 MT1E FAR2 SLC1A6 HCLS1 GRP EFNA1 RPS27L TDP2 TLR2 TBXA2R SMIM43 CGNL1 UAP1L1 GPRIN2 PAPPA2 DOK2 RDH5 ARHGEF19 SCARB1 PALD1 KLRB1 CD36 TMEM132C NKD2 TSPAN18 DPF3 NOCT SLC67A1 OCLN KIAA1671 NFASC ECM1 TAS2R1 ILDR1 PODNL1 TRHDE ST8SIA1 SH2D1B SHROOM4 TRPC6 SDC1 RXFP1 ADAMTS15 SERPINF2 SHMT1 LHX4 PRICKLE1 ROGDI ST3GAL5 EZHIP GPR68 PLEKHB1 CST3 WNT11 ITGBL1 S1PR3 BNC1 CD2 ERRFI1 PLOD2 CLDN7 PIEZO2 NLRC3 GLRX NRG2 FGF11 CHGA NDP ISG20 CD82 HOXB7 FHOD3 HTRA1 ID4 IL19 UPK1B SSTR1 RIMS3 PLA2G4D PKHD1 LOXL3 CD52 SEMA4G TTC9 ADCY1 CXCR3 SOAT1 TLE3 GPER1 CDH13 BIRC7 HOXB5 PYGB LCN2 SLC2A3 PYCR1 TNFRSF19 TC2N STK26 GLRB NAMPT IRAG1 SLC2A1 PEMT AK4 APLN CCDC86 UPP1 CNN1 ST6GALNAC5 KRT34 PPM1J OLAH SYNGR3 ENTPD8 BNIP3 CLIC3 NCALD SLC6A4 VSIG2 C12orf75 HMGB3 CMA1 LSS EFHC2 ELFN1 PTGES GRIA1 PLA2G6 PIK3CB CELSR2 HSD17B14 PCOLCE RYR3 HOOK2 LAMA3 MS4A2 REPS2 HNF1B INHA TUBA3E APOC2 GALNT14 PRKCZ PDE4B C1GALT1 TSHZ2 HMGN3 TM4SF4 GSG1L TEKT2 IDH2 EPHA1 ADCY4 GJA4 CCL14 LRPAP1 RGL1 MOSMO TNIK CXXC5 AVPI1 DCN WNT1 CHN2 PTPN3 FHDC1 SLC46A2 SERPINB2 PRUNE2 SGCD KCNQ1 PARD3 IGF2BP3 ANGPTL1 SOWAHC CRISPLD2 NXPH3 A4GALT QPCT SLA2 CERK RASGRP4 SLC35F2 SAMD11 NCAM1 ACSL3 SOCS5 SRGAP1 VAPA FLI1 VIPR2 CXCR6 CDH23 APOBEC3D ZNF516 NOS2 IP6K3 ADAMTS2 DES TSKU ECSCR CD226 FAT1 KIF1C WNT6 TGFB3 ST6GALNAC2 CORO1A EGLN3 ADM ADORA2B HDC EPHB3 IGFN1 HPGD CTSL APLP1 TMEM179 MT-ATP6 ATP1B2 SERPINF1 DNASE1L3 FAM174B LDB2 ZNF117 LRRN4 FSTL1 PTPRF TPBG HMOX1 ADRA2C VCAM1 PTX3 MANEA PPFIBP2 FREM2 GBE1 PLA1A KIF3C SYT8 CNTN1 CST2 SMIM3 MMRN2 LOXL1 PCDH1 ADAP1 PPP1R13B SIMC1 MBP BCL2 SLC6A8 SCML4 FGD3 GREB1 CFP CFAP45 CD247 VEGFC RBM20 GRAMD2B RAB31 PECAM1 ASCC3 PALLD DNAJB13 KRT19 ADAMTSL4 NPTX1 PTGDR COL21A1 SCNN1B NIBAN1 GLIPR2 KCNJ16 ENTREP2 NKG7 CRABP2 LRCH1 CPA3 TINCR NMUR1 USP38 ANK3 MATK ITM2A CEP128 LMO3 TMEM229B ENTPD1 CHRD PAK3 LY6E PBX3 HAS3 SLN GGTA1 ADAM12 KRT85 IL18R1 LCK NYAP1 SATB1 OCIAD2 RHOB SLC19A2 NR2F1 LGALS2 FAM110A DDIT4 IRX2 INSIG2 SLC35D1 MAPT PLXND1 ADORA1 PITPNM3 GALNT16 EIF3C STAMBPL1 AMPH TUBA8 ABLIM2 CCL23 IGLON5 LUM GIMAP1 TMEM184A RASSF6 TMEM40 TMEM119 PRR15 EPOR SPN RASGRF2 PFKFB4 SPOCK1 GALNT18 RASGEF1A CHPT1 PDE7B BLVRA ANKRD53 MAGEA10 GIMAP7 N4BP3 WNT5A ARID3A HUNK RNF39 PALM3 RAB37 COL1A2 FBXO41 TFCP2L1 PGM2L1 RAB18 SCN8A DDHD1 IGF1 HYAL4 CCDC88C CXCL12 VASN AIF1L ARRDC3 INSR TMEM169 FOXQ1 F10 ELMOD1 EIF3CL VWA1 SFRP2 SNAI1 ITGB8 PLPP2 MPZL2 GNGT2 ARL8B CD22 DENND1C MGP MMP10 PPFIA1 PLCB2 CDH1 EHD3 NTRK1 TMEM38B MAOB RNF112 GZMM KCNH1 SMPDL3B AFF2 TMEM45B ELN CHIC2 CASQ1 ULBP2 HERC5 HSD3B7 HMCN2 RASL11A FERMT2 RET VDR SERPINB8 ULK4 CRACR2A ITGAX ANKRD37 NREP JAG1 KIF21B PLAC8 ODAPH CHST7 SASH3 PKD1 ERP29 ZFP92 WDR86 SLC18B1 HTR2B MEP1A TMC4 GIMAP8 MTURN CPEB4 MAG AHNAK2 HES4 SRGAP3 GPR157 STON1 NRP2 TSPAN33 LRP2 LLGL2 GALNT15 PDIA5 GMPR MGAT4A SCN9A EPHA4 CAMSAP3 NECTIN4 ATP1A4 CHST1 MSX1 PKNOX2 LBH ERVMER34-1 MIF GPRC5A CCNG2 MAB21L4 RCOR2 SORBS2 SALL2 XKRX GOLGA8O CYP1B1 PLA2G10 PDLIM3 IL20RA PTPRQ ADRA1B GAPDH WWC1 COL22A1 ZFHX3 SMOX SH3BP5 CABLES1 SLC6A20 ERBB2 SPATC1L MT-ATP8 SGSH MFAP5 ETFRF1 JMY PRSS16 TM4SF5 MYOCD VWA7 SNPH RORB INAVA ZNF697 CALN1 RTN2 RFX5 AJAP1 TSC22D3 RAB13 SLC7A3 BEND7 NUPR1 PPP1R16B ITGAL ATP6V1B1 CHRM5 CAB39L GRAMD2A GUCY1A2 TESPA1 FHL2 MAP1B FCMR CPB1 FADS1 SH2D3C KRT18 MAPK6 ESX1 ARHGEF5 RETREG1 ERFE WFDC1 RIMKLA CYYR1 HHLA1 HOPX ENAH GNAI1 EYA2 PLN PRKG1 SEC24A MCF2L MRPS6 AHDC1 AIFM3 C11orf52 LEPROTL1 SAMD3 DLX6 P2RY1 DIPK2B TSPAN5 LRRC2 MAPK7 VLDLR ITPR3 FN1 TMEM187 SLC1A2 BICDL1 ANKRD13B SHE NOTUM MAP3K9 TCAF2 MOCOS TRD ACAN TCIM PKDCC UBASH3A ELAVL3 NPNT TREM1 GPSM1 RDH13 AMZ1 CNTROB ULBP1 ESRP1 NR1H3 SLC37A3 BCO1 HILPDA ZNF185 LRRC4 DPYSL4 MORN3 KCNK5 LIPG APOL3 CFAP107 SMOC1 MMP12 EDNRB LOX HSPB3 ENO2 SH3RF3 SREBF1 RASGRP2 FNDC1 CCDC85A HEY2 SACK1E PERM1 RAMP2 CHST3 PC ANGPT1 MAP3K15 BTN3A3 EPN3 APOBEC3G HOMER1 CPXM2 PRSS8 TJP2 SNCG C11orf21 SNX10 COL17A1 STAB2 SYNE2 PPFIA4 SPCS3 ENPP5 ZSWIM5 M1AP KCNK3 ADH1C APOO ITGAD THSD1 TP53I11 TMIGD2 CELSR1 SLC60A1 FAM47E-STBD1 DNAJB9 TMX3 GRHL1 CORIN ZNF229 MYH11 CNNM1 CDH5 CLDN12 IGFBP3 TFRC CPEB1 LIN28B TJP3 FRMD1 CACHD1 EOMES GLDC ZP3 MICAL2 DISC1 ADCY9 PNP SPINK5 TMPRSS13 PHKA1 SLC17A9 CFAP251 CNN3 SAP30 EPS8L1 CYP27C1 SLC34A2 SLC12A3 AMPD3 VAMP8 STRA6 KLHL13 HIVEP2 NUP210 CILP GYS1 PGK1 GALM KAZALD1 RAB3IL1 ETS2 S100P VWCE ACKR1 QPCTL MYCL SLC22A4 LMO1 TNFRSF8 FLT1 NMNAT2 ALDH1A2 NINJ2 SVEP1 COL4A5 TMEM26 SCN7A CSF2RB CCDC81 ZFAND5 VAMP5 DIPK1B NES NAA40 TACSTD2 NEGR1 MAGEA8 RRAGD SULT1A4 GREB1L GZMH ZNF395 PTN TMC8 GLIS3 BICC1 TMEM100 RASA2 EGLN1 SACK1G DERL3 RTN1 PTCH1 FABP7 GDF11 EPHA3 AGR2 EPHB2 SOD3 LILRA6 SCARA3 ITGA7 ABRACL CYFIP2 TPST1 ORAI1 IL2RB ACVRL1 ZBTB12 ZBTB18 BTG3 IL1RAP PSTPIP1 TMEM132B WT1 ADH1B MEX3D SLC30A2 CREB5 LHFPL2 ID3 PROX1 ARHGAP31 MGAT5B CAPN12 B3GNT3 PNMA2 MAPK4 SLC5A3 EMID1 MAT1A ACAP1 MYLK FAM171A1 TRMT9B TAGLN ITGB3 INSYN2B SPINK1 FABP3 SHROOM3 LINGO2 BABAM2 C1QTNF12 AP1M2 EPDR1 LRRC32 ADAMTS7 CCNJL IGL CCL17 CDHR1 ADAM8 TNNI2 AIFM2 FAT2 EDIL3 SLC3A2 CCL8 TRIL C1QTNF1 ABTB2 PHGDH IQCN USP43 CHSY1 MUC16 E2F6 ZNF521 IGFBPL1 GAS6 TMC5 LGALS3 CLDN8 DDIT3 TNFSF14 ISG15 UGCG PLEKHG6 ESAM KIF12 GLI2 SIPA1L2 GATA3 DPP4 SLITRK4 SPRN SEC61G VEPH1 SELENBP1 PLB1 AXL TG SLC6A12 TESK2 WSCD2 MRGPRE NCR3LG1 RAP1B IRS2 P4HA2 CLEC10A PTPRH SH2D3A CHRNE ASNS ARMC9 EXTL3 KIF21A DCLK1 LSR HSD11B2 MT1X PDE9A MARCKS LAT FBLIM1 EBF1 IL12RB2 SYT17 PHYHIP NHERF1 PLLP PRDM1 BASP1 AOX1 PTPN7 GGT5 CLNK PIM3 SPAG4 TRERF1 MME SCIN LOC102724197 SPINT1 MT3 TGFBR1 IFNGR1 TSPAN7 TMT1A ATOH8 PIK3C2B FGF1 THAP5 TBX3 TUBA3D TNXB CBLC PTRH1 FAM163A CFHR1 PLOD1 MEGF9 PHLPP1 TPI1 SPP1 HTRA4 PRLR VPS37A ALDH2 CD160 SMIM5 LGALS1 FABP4 SPRYD7 KRTCAP3 OSTM1 ECRG4 PDLIM4 LTC4S CA8 GSTO1 RYR1 CRYGN OTULINL KCNAB1 DLX3 PLA2G2A CYSLTR2 PNCK KLF12 COBLL1 CBS AFAP1L2 CCNE1 CST5 RBBP6 REC8 KLRC4-KLRK1 MOV10L1 ZP1 MXI1 SLC39A14 STUM CYP2S1 PDE4C TRPC4 VKORC1L1 PCDH12 OR51E2 XPNPEP2 NECTIN3 ZFHX2 IL17D RERG SPTBN4 OLFML3 CLMB PGCKA1 TMC3 MICAL3 PAPSS2 GLB1L2 IPCEF1 KRT81 STBD1 RNF24 SHC4 KIF5A MFSD2A FLVCR2 ITGA1 ABI3BP FAM89A ADK CDK14 CXCL13 NPIPB15 CHST2 BNIP3L ADAM15 THY1 PODN SAMD9 USP35 MUSTN1 PPP1R1C SERINC2 COL6A2 KLHL14 PLVAP MUC6 LYVE1 ADGRL2 PGAP4 EAF1
Column: 41586_2023_6298_MOESM8_ESM.csv--Gene_symbol
Caption: significant interaction and had several targets related to blood vessel function and formation (Fig. **6**)  Preeclampsia indicated genes

Genes (121): CCND2 CD44 ID2 CRHBP FGFR1 FOXO3 NRXN3 HSD11B1 NES TERT CALML6 EMP1 HEXIM1 FOXS1 GABARAP COL1A1 AFAP1L2 APOBEC1 SH3GL2 CFL1 BCL2L11 BARX2 CSGALNACT1 SIX6 VIM KRT10 ELOVL7 CCR7 NFE2L2 COX6A2 MEOX1 HOXA11 SH2B3 CLIC1 ATF4 CD40LG RPL13A PLAU COL18A1 ASPSCR1 RARG PISD ITK TBX15 PLEKHG6 ZEB2 CD36 COL1A2 CDK5R1 STK40 OR7A5 EGF OR51E2 CBFA2T3 IVD TRMT2B ACE2 MT2A CCR9 PCSK1 COLGALT2 SCN3A TGFBR2 AHNAK HBB DGKG TNIP1 OLFML2B MEF2D IRF2BP2 MAGI1 NDST1 FADS2 PTPN1 FOXP1 MTOR SLC2A2 PTMA ITPKC MAPT GRIA1 CTNNB1 COL6A2 ZNF157 GADD45B BCL9L STAT5B MYH9 MAT2A HOXA10 TMEM37 SPTBN1 LHCGR NR4A1 PCNA WNT10B GATA4 COL5A3 CAV1 HEYL CREBBP AHSA1 MXI1 CYP1B1 BAX FASLG CUEDC1 KCNE4 DDX43 AJUBA ARHGEF10L DNTT FLOT1 PGK2 IL1RN RAG2 MYOZ1 SLC2A1 SYT4 NR2F2 SUMO4
Column: 41586_2023_6298_MOESM7_ESM.xlsx-N-net_targets-Target
Caption: to affect 121 downstream targets (Fig. 6g,h, Extended Data Fig. 10b and Supplementary Table **5**)  NicheNet analysis

Genes (104): ICAM1 CYP26B1 NOS2 NCAM1 PAPLN FURIN KLHL5 GREB1L XAGE3 CD24 MOCS3 ADAMTS4 CDH5 ACTN1 RPUSD3 ADGRG1 IL17RE DLX3 GGTLC2 EPHA1 MYCN CCR1 GNG4 ADAP2 PADI1 MXRA8 MMP12 PDCL3 SIRT6 PLTP ZNF562 GGTLC1 LTN1 TMEM164 IGSF3 PPM1N ST3GAL2 DNMT3A TMC6 LDHB SLC26A6 MICAL1 ALDH3B2 PKDCC PLXND1 CXCL12 ANKRD50 MT1M RAD51B MYL9 MYL10 IGSF8 HSD17B12 PPDPF ATP5MC2 RTN4R ABR SCUBE1 MYO1E COX6C FAM81A JAG1 SDC1 HES4 PSG11 SLC5A5 ADORA1 EVA1B TRIP6 PRKAR2B LEP DSC2 LAIR2 MGST3 ACHE CGA GH2 MPRIP IRF8 ZNF561 SLC12A9 MT1HL1 APLP1 SLC43A1 FLT4 GALNT1 MT1X ID3 MT2A ITGA1 MMP15 TINAGL1 AKT1 MT1H ABCC5 ADAM8 PHACTR2 MAMDC2 PSG6 NBL1 TFPI RAB11A LAMA4 CLEC11A
Column: 41586_2023_6298_MOESM7_ESM.xlsx-Sender-Intravascular_EVT_genes-ADGRG6
Caption: to affect 121 downstream targets (Fig. 6g,h, Extended Data Fig. 10b and Supplementary Table **5**)  NicheNet analysis

Genes (53): PRG2 CGA ADAMTS4 CD24 LAIR2 ADGRG6 MXRA8 PAPPA2 HTRA1 GH1 JAG1 MYO1E LDHB IGFBP1 ADGRG1 MT1X MMP12 FN1 FBLN1 IGFBP3 COL17A1 GDF15 MMP15 EBI3 LEP PLAC8 FBN1 ADM IGSF8 IGF2 FLT1 GGTLC1 PLTP RAMP1 ADORA1 TFPI SCARB1 HEXB IL6ST PHACTR2 PTGES ANGPT4 NOS2 TAC3 SERPINE1 TNFSF10 DKK3 RRAD DHRS1 FLT4 HPGD CORO6 NCAM1
Column: 41586_2023_6298_MOESM30_ESM.xlsx-Panel_a-Unnamed_0

Genes (1776): DYNLT2B OGFRL1 ABHD18 COL14A1 PRAC2 IMMT SCAMP2 CDC42EP1 BCL2L15 SMIM13 NGRN DIS3L2 PAIP2B POLR2J RXRB RGL1 UGDH WFDC1 MMD PPDPF PURA BAX ZNF675 POLI KLHDC1 DDX43 TSC1 DPYSL2 PSD COLGALT2 KYAT3 JPH2 AIM2 PSIP1 COL5A3 MARS1 INTS6 C13orf46 ICE2 LMOD1 MPIG6B ZNF17 TNIP2 TRIM8 HOOK1 C11orf68 ZNF157 CHRNA6 PSMA5 TRMT2B TMEM59 BSND ZDHHC1 CLNS1A MEOX1 SIRAL2 RTRAF RTL6 SNRPN RAI1 MOV10 NCK2 PTPRQ AFAP1L2 ID4 GK PNPLA4 ZDHHC2 MAP4K4 CAPNS1 PPP1R12B KRT10 CLCN6 SNX1 CALHM3 RPS16 KCNE4 METTL15 BTN1A1 ZNF274 ZNF678 LIMD1 ZNF3 ITGB3 GOLT1B ANKS3 DTWD1 UBE2M TNNC1 COX6B2 RPL10A GABARAP RACK1 SMIM26 ZNF23 ROR2 ZC3H13 EDF1 ARHGEF10L SDHB CCDC34 OSMR OVGP1 SMARCA2 MYL2 KIFAP3 LOX PAF1 MMP28 GASK1B RBM18 POLDIP3 RNF169 ZEB2 CNBP SEPHS1 INHA SPIN1 PPP4R4 TNFRSF10C ZBTB7A UGCG ZFHX4 ZNF208 RRAS ZFP69B NLRP1 SNRNP200 USP17L11 COL12A1 EIF4A3 ATP6V1C1 SPOCD1 EXOC6B SLC15A4 FADS2 ACADL KRTAP5-3 TCIM HSF5 PPEF1 FAM3D PTGDR BCL9L GTPBP4 FBXO39 CPQ DGCR6L CLEC17A HEXIM1 STAT5B DIP2B GPRC5A SF3B1 CR1 FAM236B TMEM63C NOD1 PPM1K SETD3 CHD3 HPS4 KAT2A ADIG EMC4 PIP5K1C MAP7D3 FAM43B GNL1 LAMA4 PTGER4 CHGB NLRC5 SRSF10 GFER FAM216B TRDN THOC7 RFFL CTTNBP2NL SRA1 ANAPC15 NOTCH3 C1QL2 FKBP3 THY1 CARNMT1 UQCRB ARHGEF10 GEM COL22A1 OR2T34 POMZP3 PTPN7 INTS11 MAGEB4 NRK UBE2W PRMT2 DOCK8 DDX24 PP2D1 LDLRAD1 CCT7 PGAM5 SPRYD3 PCGF2 CTNS PGK2 MED13L C3orf70 PRXL2B KCNK18 DDX51 GZMK EPS8L2 PARM1 EPS8 HEATR3 SPDYE11 ADD1 TMOD2 LRATD1 ANP32B SUCLA2 DRC1 TEP1 NT5C1B LINGO1 COL1A2 CCDC9 CALCR SLFN12 MMP24 ZBTB16 ADNP2 RBM14 FAM193B ERI2 CRHBP PLCG2 SOST TNFSF15 MYOT COPS5 SELENOM MEF2C ACE2 FGFR1 JAK1 GPX1 FLOT1 CHCHD6 PTK2 TPBG TRIM44 COL1A1 UBE2S KCTD1 CREB3 CIITA MINDY3 MAP3K5 KRTAP6-2 UNC119B MYL12A FOXP1 SMIM2 SRRM5 TCEAL3 MORN1 WDCP ATXN1 PLPPR2 ITK CALML4 DIS3L VWA2 CRIP1 TGFB3 AKT3 C6orf47 NCOA3 B3GALNT2 SKI LAMTOR1 CCDC80 PPARGC1B CDC42EP3 NDST1 PAPOLA KCNMA1 TAAR9 FNDC11 VIL1 ZFAND4 FAT1 KRT6A EML6 SMARCC2 ISCU TNFSF13 PLSCR3 IQGAP1 MYBPC3 VASH1 OR5D18 ENO2 MARK4 COX6A2 YWHAG RIN2 ERI1 PIAS1 ITFG2 PRSS2 USP48 METRNL TM2D3 CNPY3 TMEM11 WNT10B STX16 IFNAR2 ARL5A LIX1L OR2A12 STRIP1 RSPO3 SMARCAD1 RHOT2 ARL6IP1 SGCG SEH1L PISD HOXA10 PPP1R7 CISD2 TIAM1 NPTN TRAPPC5 RND3 BLOC1S1 CALML6 RPS21 USP17L3 RNF31 ECI1 SNRPB FKBP7 AUP1 CAMKV METTL1 ATF4 PPP1CC EPN2 SYNDIG1 MIER1 UBL7 H2AC20 METTL26 ASF1B GP1BA SAP18 VCL EEF1D PHLPP2 CDH6 THOC1 HBA2 CELSR2 PDLIM7 TMEM127 CYP2D6 FAM120A ZNF184 ESYT3 NDUFB7 KIF21A ITIH1 ORC5 ANO10 OAZ1 CIMAP1B GJA4 TMEM120A ANAPC7 HCN4 SUN5 LRRC37B BTK PLXNB1 OR5H15 SEPTIN2 CXorf38 KRT37 TSGA10 AMDHD2 CLPSL1 RBBP4 STK40 KRT26 POM121L2 SH2B3 MFN2 INPP5F PA2G4 LZTR1 TGFBR2 C1QBP ZNF41 NFE2L3 STING1 PARVB GP1BB MCM3 SANBR CEP290 ZBTB5 TRMT10A SLC25A5 DTX3 MICU1 DRAM1 HYCC1 CUBN SNX13 AVPR1A TSNAXIP1 APEX1 IK SPATA20 MTOR ZNF251 IQCB1 DECR1 FAM168A ANXA2 RHOB GTF2F1 PCSK1 MCPH1 ZNF507 ZNF584 ABCC12 CPEB2 NDRG3 WWP2 ST13 PRKAR2A IL9R DCTN2 DDX59 NUMA1 CCDC68 UQCC5 POLR3H KRTAP9-1 MECP2 MYOZ1 SURF6 SLC22A24 LARP1B HDAC7 GAGE1 GPR157 NFE2L2 SLC37A3 MOB4 CBR4 KRTAP12-3 AK3 P4HA3 L2HGDH TRAF6 PSMA4 CASC3 N4BP2L2 LRSAM1 ZNF579 TMPRSS11A SP2 ARHGDIA BTG1 MRPS5 PTPRG NECAB2 KLHL12 RGS10 SP3 AGMO CDC5L CCNE2 COX6B1 PLEKHS1 OTOP1 RIOX2 CDH19 TMEM234 TRAF3 ASB4 SEC23A METTL4 LBP ASPSCR1 CSGALNACT1 IFNA8 ECPAS RPLP0 CACNB4 MRPL23 MEF2D CTPS2 LRRC25 SRRD PPP5C BCAM CATSPERT ADRA1A SQOR CRYBA4 FASLG SFTPC SLC9A4 CEP126 HIP1 PRKACB PIGZ RETREG1 PLXNA1 TIMCC SAR1A MOGAT3 TMEM278 MYH9 FXYD5 FAM111A MRRF COL6A2 GPNMB CDIP1 ZNF581 NDUFS1 UTP6 QRFPR GPR82 SIAH1 RIPOR1 DOLK FGG POLR2K RBMX CT45A1 ZBTB25 EGF ADGRE5 MAP1S THAP12 PDXP NAA20 LY6G5B SSX4B ALDH7A1 DCAF17 SRSF3 IGDCC4 ADAT3 UBE2I OXR1 FOXS1 CSRP2 WDR44 DNAJC7 PTOV1 CCDC7 XPNPEP2 NUP98 ARHGEF17 PDZD9 MTREX RAPH1 PYM1 PCNA PARK7 COA8 TIMM23B AKNA TAS2R3 MUC12 NOSIP MTHFD2 ENHO PLBD2 CYP2U1 KRTAP5-1 HERPUD2 HSD11B1 TMEM47 ABHD17C KLF3 RAB43 MS4A2 CDRT15L2 CCDC88A MPPED2 KCTD12 SH3BGRL TMEM37 TASL KRT77 LRP11 LZTS2 RPL30 FPGT ZC3HC1 GPC6 NWD1 METTL9 GJE1 ANKRD13D UBE2B WDFY1 DAD1 PIP4K2B TATDN2 HOXA11 DENND1C CTBP2 SIK2 SRPX2 ANAPC2 PKDCC OR4A47 NUDT4B FHL5 MRPL32 GJB6 SUMO4 TMED5 DPPA4 R3HDM2 UPK3B CCR7 LPCAT4 PLS3 DHX9 FEV ADAM28 MLEC C10orf53 CYCS SUGP1 SLC44A1 MRPS24 ALK CDC50A THOC3 ADAM33 VAMP5 C10orf105 INPP4B PRR29 RSPH1 IFITM3 TERT MCEE SLFN5 CCDC91 PAGR1 PCMTD1 PFKP BARHL2 GJB7 MUSTN1 PSMD8 GPR180 BOLA3 FAF2 ARHGAP11A CYP1B1 RIPK4 SACS TINF2 MEMO1 CSNK2B ADAM22 PPP1R12A CUX1 CATSPERG ELK4 CYB5R5 RPL27 QTMAN STARD3NL EDEM3 NDUFS4 ODAPH CRACR2A RBPMS DISC1 TAF12 DPP7 TRAK1 TYSND1 PTPRE ZGRF1 AJM1 CTBP1 POM121C SPTBN1 THSD4 CD300LB ADH7 NNAT TM4SF19 HNRNPCL4 RASL12 DR1 DHDDS AGPAT1 KCTD15 PKM SLC68A1 CACNA1H SDHD HOXC9 DGKG SACK1E RSL1D1 SNRPD1 SLC35D2 CCR10 EIF3F SNRPD3 LTBP4 MTERF4 CDC42BPB ID2 FLT3 MAX RFTN1 RASSF7 CCNYL1 TBX2 IFI16 CCDC59 SSNA1 KY MTSS2 EFHC2 NOL6 ZBTB47 NYNRIN CDK5R1 RTL8A PCGF1 EP300 GRPEL1 CDK2AP1 N4BP3 SLC49A3 KCNQ5 MROH5 USP17L12 CFL2 NR4A1 GARIN4 NUB1 TSR2 PSEN1 SMDT1 SLC9C1 DDHD1 RFX5 DARS1 FAM131A LGALS14 BARX2 UCP3 PPP6R3 COA3 BCAN NUTF2 GIPR ERCC8 DNASE2B COL6A3 LSP1 ZIK1 TSNAX SLC7A6 CEP57 HENMT1 CAP2 SIAE TMEM132D GHITM ABHD10 AJUBA DKKL1 SLC25A3 OGDHL NPIPB3 CHRNA7 INHBB GRK7 TMC8 A2M BTBD3 TECRL OGT CDKN2D ELFN2 FBXW12 BET1 SRRM4 ARPC3 DZIP1 SLC27A6 NCOA7 NPIPB6 CTCF ZNHIT3 HMGB1 GOSR2 ATMIN TMT1A DYRK1A JRK RNF146 MAP3K3 GAPT RANBP9 CWF19L2 MTMR9 SMOC1 RPL27A ZNF691 BAZ1B CFAP68 SERF2 PBX2 GLYATL3 DYNC1LI2 BCL2L11 LBHD1 SEC61A1 UBA52 ZNF185 WDR45B DNAAF6 RNF144A PTBP2 SSX2 EMSY PCNX1 USP11 RIN1 EDN2 SERTAD1 MFAP1 CASP5 YAP1 CPXM2 NUDCD2 GUCY1B1 RPS27A SDC2 ZNF682 PRR23A NLGN3 GTF2H2C GOLPH3 STEEP1 LPAR2 CCNT2 ZNF19 SLC35F6 SLC2A1 RBL2 SLC16A7 COL18A1 TK1 RPL26 RAB21 SYT4 IZUMO1 USP50 EXOC5 LSM3 OPN5 HACL2 FCF1 CCNA1 DCDC2 TAF10 ANXA6 CFAP95 SPAG16 SPDYE16 MVK PPP1CA LSM6 ACAP3 AXL C8B RAB24 SLC10A3 RBM4B IL1RN H2BC18 SETDB2 SPTAN1 ROBO2 TMPRSS3 FTO OR5L1 PECR PTMA SYT12 MAT2A TACC1 NEURL4 IRAK3 C1QTNF3 DOCK10 GLT8D2 CLDN25 THAP3 OSBPL5 CNIH1 NUAK1 KRT72 ARHGAP18 PIP4K2C RFX2 CCDC85A ARPC5 DBNDD2 TUSC3 ACAD11 METTL13 RBM23 RAB38 TPPP3 KRT25 SLC2A2 ERGIC1 KCNA5 SLC16A12 MRPL51 ERBIN NIT1 UBB RETREG3 SCRIB OR7A5 SSB KIAA0319L RNF148 PGD SLFN13 PYCR1 PEAR1 PPP1R12C SNCA NOC4L OAF PRKAG1 GATA4 MAP6D1 RPP21 TUBA3E MARF1 PAWR CDC123 MAN2C1 RPL35 ONECUT1 SNRPG KIRREL1 CCKAR MCM5 ABCD3 TRIM6 ADAMTS10 CD177 RPS6KA2 AEBP2 PXMP2 TUBB1 SLC16A5 CAV1 KLHL24 NRXN2 IFFO1 RANBP3 TAX1BP1 CAVIN1 OR10G9 TAGLN PGA3 LRRFIP1 C14orf119 KIR3DL1 ARL9 SERPINA7 DDX39B APOOL MAP3K12 USP9X GPN3 SIX6 IGFBP5 TPI1 STK38L RARG CENPW TMEM201 MROH8 POLR2M VPS26B ZNF30 METTL3 RCN3 TPP2 SDHA FOXO4 GDPD1 TSNARE1 CD1C CGGBP1 PLEK KDM2A GTF3A KDSR RPS9 ZNF138 SLC4A11 RAE1 DDX53 SCN3A CCDC38 LYPD6B LONRF2 SAP30BP TNS2 JADE1 FAM114A1 SDCBP LYSMD2 BIVM THAP7 UBTD1 TMED7 FABP5 NDUFS5 SLC30A2 RNPS1 C12orf76 GSTO1 SPATA6L ABCA12 CLSTN1 HGSNAT POLDIP2 MAGI1 EDARADD ZBTB7C PPP1R21 HRH3 IFNA13 TAT E2F5 ANKRD13C ZMPSTE24 BAG3 RIDA ACTN4 EPRS1 AEBP1 METTL22 ZYX ACTR1A NADK SLX9 ABTB1 RAP2C NR2F2 ATL1 ATP6V0B ZDBF2 GAR1 BABAM2 PRKCZ MRTFA NIBAN2 PLEKHG3 FADD FRMD6 TP53INP2 TMEM14B PLEKHA8 DNPEP STS TAF15 PAPPA2 PMP22 RASSF3 VKORC1 SYTL2 KIAA0232 RFLNA APOBEC3G SNTA1 OR2A7 CCDC6 BSPRY TLR7 PPP4C SEC22C SMAD4 STMP1 CAMK2G DAOA MRM2 SELL BCAP29 MFAP3L AHR WFDC6 NAA40 SMIM10 CYP2D7 ETHE1 GLTP MXI1 MRFAP1 PCNP VTI1A PTK7 MORN2 RPL37A PSMD7 TBC1D22A ADAMTSL3 CPEB3 RASGEF1C MUC20 STOM CFAP100 CYBRD1 PRKAR1A SELENOT DCST2 SMG1 COG5 GJB3 RPL17 USP49 WHAMM ASH1L HDAC1 EHD2 ZNF460 NDUFAF2 RNF220 PPIH ABO DICER1 MAPT RPL13A GABRG1 HCFC1R1 ZNFX1 DUSP28 STMN3 TAS2R45 ARHGEF6 OR51E2 SYK ERMP1 BAGE5 FLII COL5A2 RPL21 CAMKK2 KHNYN STAMBP PPP1R14A AHSA1 ZAR1 GJC1 CTBS DACT1 FBXL8 BIN3 RBM41 SHISA6 IKZF2 MRPS2 GRIA4 HNRNPM UBE2NL PARP4 MBD1 C18orf54 TJP3 GGA1 ZMYND11 EIF4B TRMT13 GPS2 OR1B1 ANKRD18A MICOS10 SH3GL2 ARMH3 HUS1 UBXN1 DAPK3 NUP188 FBXO42 FUNDC1 PJA1 HSD17B14 TMEM87B OLFML2B TANK SCT CRTAP WLS CD40LG SRM TRIM64B GADD45B PMFBP1 SBDS CYC1 CLPTM1L FAIM AHNAK WASHC3 MDH2 PITPNM3 PIGY SCN1B DOP1A POLR2F NES LLGL1 RPL14 IRF2BP2 TLCD5 AP2S1 HEMGN C8A TENT4A ADA2 TMEM94 CARMIL1 RPL39 GARS1 DDI1 ELK3 NDUFA11 HBB DAZAP2 TMEM121B LUC7L3 ILF3 GRM4 RPL8 TSPAN33 TEX30 RAC1 PDCD10 ZMIZ2 PTGES3 RBM15B MYOCD CERS4 MTMR3 CBFA2T2 NPM2 HNRNPU SEPTIN8 DDX41 TBL1X KHK OR4S1 OVCA2 HHAT CCDC82 BCAR1 OPRD1 ELOVL7 GNG11 KLHL8 WTIP EPX ELAVL4 GGPS1 CABP7 PCDH12 OCSTAMP SMIM29 CSTA DGKD NUDT12 FHIP2A VAT1 TGOLN2 CWF19L1 FGF14 TRIM14 SAMHD1 MINDY1 PTPN1 RNPEP COX5A RPL24 MS4A4A RTF2 SOX11 ITGA7 ABHD14B KANK2 SNAP29 DNTT CNTNAP3 CHAC1 ATL3 DXO TRAPPC3 PPID NDUFC1 C7orf33 ZNF559 IL7 RNASET2 TAF9 SLC6A20 JDP2 ZNF649 GABRA6 UBE2Z BMPR2 USP17L17 CD55 HLA-F KARS1 LRRC74A WDR1 TANC2 TMEM141 IFRD1 TYK2 CHRNE TOPORS STAC2 H2BC10 SLIT2 LAMB4 HAPSTR1 TTC1 NREP CA5A POLD2 FBXW5 PTMS POU5F1 GJC2 CCER1 ZNF576 WDR73 C1orf94 PTPRH MSH3 MPP3 FAU EMP3 INAFM1 DPY19L2 GDI1 KRT80 CUEDC2 TNFRSF12A CETN2 RUFY3 HIC1 OR2H1 SCGB3A1 CIBAR1 OR5T2 H2AC7 H2AC17 MRPL45 FXYD1 LRRC73 TUBA1C HEG1 NDUFS8 DHX15 GDI2 ANKAR GALNT2 GAB2 NDUFB10 HUS1B CDR2L SH3BGRL3 SNX5 ZNF74 PYGO2 PAFAH2 REXO4 B3GAT3 ZNF146 HINFP TAB3 SPIC H1-10 REM1 LILRA2 TDP2 CDK16 SELENOH MYO1F BRAP BMP8A TRANK1 IFI27L1 RPRD2 GPR158 STAG2 TRIM21 SLIT3 CCDC50 PSMB3 OR2J3 MED12 LHCGR CYP2A6 TNRC6A IFNB1 ZNF442 H2AC13 CHMP2A TRAPPC8 UTP18 TADA3 RPA4 GPR135 TCF23 ARHGAP35 PDGFRB RPS18 RBL1 POLR2C ANKRD23 RNF152 ADGRA2 MARCKSL1 CSNK1D RPL35A NHS GUK1 FEZ1 PRKACA SPG11 CSNK2A2 PRSS3 ARMCX2 SH3BP4 TPST2 CREBL2 ADAMTS1 BAP1 ATP6V1D GPR68 GSDMA ZFP41 CDK12 OR10R2 LASP1 MLXIP ADRA2A RGSL1 CYB5A COMMD1 LRRC61 CISD3 FOXI2 SIGLEC16 RPL22 TIAL1 RDM1 HIVEP2 HAVCR2 MED29 SNAPIN BAG2 GPR108 IGFBP7 DNAJC15 ZNF519 TNFSF12 CDK18 TOP1MT CTSW HBA1 AOC3 SLC17A7 ASB18 CACNB2 COMMD4 CHKA HNRNPD TMSB4X NUP214 WTAP OR5P3 TRIM28 MACROH2A2 TMBIM4 NKX6-1 MDH1 NPRL3 ANKRD30BL DZANK1 INPP1 ORAI1 MMRN1 GTF2I DNAJC13 RPS14 TTC9 CBFA2T3 YTHDC2 ORAI2 KRT12 HEYL CDH16 GCG ETV3L MBLAC2 H4C5 SIPA1L1 CRACDL GRIA1 ARL17B TIPE2 OR11H6 CCDC92 CLIC1 PFDN5 POLR3G PRKX ZBTB48 TMEM208 H3C8 ATP5F1D BLOC1S2 GPR155 SEC11C CSRNP2 VAPA RND1 MDM4 SP6 RAG2 NSDHL TMEM254 TOP2B PDLIM3 MIDEAS H3C15 PWWP2A GOLGA6L9 WWTR1 PLAAT4 GUCY1A2 RPL36 NDUFA10 RBFA NRP1 SULF1 TMBIM1 IDE NHSL3 R3HDM4 PLEKHF1 CCR9 PRR20A CNIH4 CDC42BPA CUEDC1 CCND2 SAMD7 TPPP ACTR5 CFL1 IVD GNA13 CDPF1 TIGAR AP2A2 TMEM179B TMEM114 IL22RA1 LUC7L2 RBM7 ZNF516 OR6X1 CEP76 STXBP4 FEN1 PAK2 FBXW9 SNU13 TTC5 VIM DHRS7B REG4 SMN1 RPL13 RFNG NPFFR1 ARIH2 HLCS TNIP1 C22orf39 ALG10B MAP4 PLAU CSTF3 ZFAND5 SMCR8 LCP2 RNF14 PELI3 DCTPP1 BTBD6 RUFY1 TBCB SARNP FOXO3 NEMF SELENON ARLN MRPL28 MIP NIPAL2 ZNF354C THAP9 GDAP1L1 NRXN3 NAXE SARS1 SDCCAG8 OLIG3 MRTFB MT2A RASSF8 CD59 TMED10 EMP1 SVOPL SOX17 SLC67A1 MAML1 PANK3 C1orf146 STEAP2 WDR33 TMED4 CDK1 PTTG1 KLHL26 DYNLRB1 GPX6 EGLN1 SNX8 KRCC1 MEF2A GAGE10 THBS2 RPP38 SEC11A NRROS KIF5B APOBEC1 RAB11FIP3 AAGAB ZNF316 CTNND1 UAP1L1 NAP1L1 PSMD2 MND1 SYNGR2 EEF1G PRKD2 ZXDB IPO11 AURKC SF3B6 AIFM1 MTDH CRYBG1 IPO8 AGAP9 ROMO1 MYO15B MEGF11 CTNNB1 SPEG NUP153 MINDY2 ILF2 SPATA12 ZMAT1 COL3A1 PLXNA2 H1-2 STK36 NASP CREBBP PITPNB VSIR PLEKHG6 ITPKC BCL2L13 FBXL5 UBA7 CPS1 RPL28 CD36 AAR2 CIB1 GMPR2 RNASE8 THUMPD1 ATG13 KMT2E OR7E24 KLHL6 HIPK2 TAS2R42 RAB18 CCL13 SRP9 TNS1 NAB1 GALK2 NIN C2orf92 LCMT1 EIF2S3 TBX15 DNAJC8 CAPZB CD44 MID1IP1 PSMA6 ESCO1 TBC1D31 NOP58 HHEX OR51E1 NKPD1 PLGLB2 RPS13 UBXN4 MS4A7
Column: 41586_2023_6298_MOESM19_ESM.xlsx-Panel_o-heatmap-gene_name

Paper: PMC10356615
